Paper: PMC8195367 (part 1 of 2)
Gene lists read by software from the paper's tables and supplementary files (Rummagene). Names were converted to human gene symbols, whatever the organism studied; row order is not kept.

Column: pcbi.1009044.s017.xlsx-Table_S7-Table_S7_Summary_of_modules
Caption: All output of TSCCA is detailed in S3–S6 Tables. We discovered 50 cancer-gene-miRNA modules (**S7 Table**)  Summary of modules concerning gene names, miRNA names and cancer type names.(XLSX)  Click here for additional data file
Genes (100): ARHGAP11A, ASF1B, AUNIP, AURKA, AURKB, BIRC5, BLM, BUB1, BUB1B, CCNA2, CCNB1, CCNB2, CCNF, CDC20, CDC25A, CDC25C, CDC45, CDC6, CDCA2, CDCA3, CDCA5, CDCA8, CDK1, CDT1, CENPA, CENPF, CEP55, DEPDC1, DLGAP5, EME1, ERCC6L, ESPL1, EXO1, EZH2, FANCA, FANCI, FOXM1, GINS1, GTSE1, HASPIN, HJURP, HROB, KIF11, KIF15, KIF18A, KIF18B, KIF20A, KIF23, KIF2C, KIF4A, KIFC1, KNSTRN, LMNB1, MAD2L1, MCM10, MCM7, MELK, MKI67, MTFR2, MYBL2, NCAPG, NCAPH, NDC80, NEK2, NUF2, NUSAP1, OIP5, ORC1, ORC6, PARPBP, PIF1, PKMYT1, PLK1, PLK4, POLQ, PRC1, PSRC1, PTTG1, RAD51, RAD51AP1, RAD54L, RECQL4, RRM2, RUMY2, RUMY4, SGO1, SKA1, SKA3, SPAG5, SPC25, TACC3, TEDC2, TICRR, TPX2, TRIP13, TROAP, TTK, UBE2C, UBE2T, ZWINT

Column: pcbi.1009044.s017.xlsx-Table_S7-Unnamed_9
Genes (94): ABCC9, ACTA2, ACTG2, ADAM33, ANGPTL1, ANK2, AOC3, ASB5, ATP1A2, BOC, C1QTNF7, C7, CALD1, CASQ2, CAVIN2, CCL14, CHRDL1, CLIP3, CNN1, CNRIP1, CPED1, CSDC2, CSRP1, DACT3, DES, ECRG4, EMILIN1, FGF7, FHL1, FLNA, FLNC, FXYD1, GPM6A, HAND2, HSPB2, HSPB6, HSPB7, HSPB8, INMT, IRAG1, JAM2, JAM3, JPH2, KANK2, KCNMA1, KCNMB1, LDB3, LIMS2, LMOD1, MAMDC2, MEF2C, MFAP4, MGP, MRGPRF, MSRB3, MYH11, MYL9, MYLK, MYOC, MYOCD, NEGR1, NEXN, NXPH3, OGN, PDLIM3, PDZRN4, PGM5, PGR, PLN, PODN, POPDC2, PPP1R12B, PRELP, PTGIS, PYGM, RASL12, RHOJ, RSPO3, SCN2B, SCN7A, SCRG1, SGCA, SORBS1, SPARCL1, SYNM, SYNPO2, TAGLN, TCEAL2, TCEAL7, TGFB1I1, TNS1, TPM2, TSPAN2, ZCCHC24

Column: pcbi.1009044.s017.xlsx-Table_S7-Unnamed_18
Genes (96): ABCC9, ABI3BP, ACTA2, ADAM33, ADAMTS10, ANGPTL1, ANK2, AOC3, ATP1A2, BNC2, BOC, C1QTNF7, C7, CALD1, CASQ2, CDH11, CHRDL1, CLIP3, CNN1, CNRIP1, COL14A1, CPED1, CSDC2, CYBRD1, DACT3, DCN, DPT, ECM2, ECRG4, EMILIN1, FAM180A, FBLN5, FBXL7, FGF7, FHL1, FXYD1, GLT8D2, GSTM5, HAND2, HSPB6, HSPB7, IGF1, INMT, IRAG1, JAM2, JAM3, KANK2, LAMA2, LMOD1, LRRN4CL, MEOX2, MFAP4, MGP, MRGPRF, MSRB3, MYH11, MYL9, MYLK, NAP1L3, NEGR1, NEXN, OGN, OLFML1, OMD, PALLD, PDE1A, PDLIM3, PDZRN4, PGM5, PGR, PLAC9, PLN, PODN, PRELP, PRICKLE1, PTGER3, PTGIS, RASL12, RSPO3, RUNX1T1, SCN2B, SCN7A, SCRG1, SERPINF1, SFRP4, SGCD, SLIT2, SPARCL1, SSPN, STON1, SYNPO2, TAGLN, TCEAL7, TNS1, ZCCHC24, ZFPM2

Column: pcbi.1009044.s017.xlsx-Table_S7-Unnamed_27
Genes (98): ARHGEF39, ASPM, ATAD2, BORA, CBX7, CCDC150, CDC7, CDKN3, CENPE, CENPH, CENPK, CENPM, CENPN, CENPO, CENPU, CENPW, CHAF1A, CHEK2, CHTF18, CIP2A, CKS2, CTSO, DBF4, DDIAS, DEPDC1B, DNA2, DSCC1, DSN1, DTL, E2F1, E2F2, E2F7, FANCB, FANCD2, FBXO5, FEN1, FIRRM, FYCO1, GINS2, GINS4, H2AX, H2AZ1, HELLS, HMGB2, HMMR, IQGAP3, KIF14, KIF22, KPNA2, LMNB2, MCM2, MCM5, MCM6, MIS18A, MND1, NASP, NCAPD2, NCAPG2, NEIL3, PBK, PCLAF, PIMREG, POC1A, POLA2, POLD1, POLE, POLE2, RACGAP1, RAD54B, RANBP1, RFC2, RFC4, RNASEH2A, RNF180, RUMY1, SAPCD2, SFPQ, SGO2, SMC4, SNRPA1, SRRT, SRSF2, STIL, STMN1, TIMCC, TIMELESS, TK1, TNS2, TONSL, TOP2A, TRAIP, TYMS, UBE2S, UHRF1, WDR62, XRCC2, ZBTB4, ZWILCH

Column: pcbi.1009044.s017.xlsx-Table_S7-Unnamed_36
Genes (97): ABCC9, ABI3BP, ACTA2, ACTG2, ANGPTL1, AOC3, ARHGAP20, ATP1A2, BMERB1, BNC2, BOC, C1QTNF7, C7, CALD1, CASQ2, CDC25A, CLIP3, CNN1, CNRIP1, CPED1, CRISPLD2, CSRP1, CTSO, CYBRD1, DACT3, DCN, DES, DIXDC1, ECM2, ECRG4, FGF7, FHL1, FYCO1, HSPB7, HSPB8, IGFBP7, IL1R1, IRAG1, JAM2, JPH2, KANK2, KCNMA1, KCNMB1, LDB3, LMOD1, MAMDC2, MFAP4, MGP, MITF, MRGPRF, MSRB3, MYH11, MYL9, MYLK, MYOCD, NEGR1, NEXN, NIBAN1, OGN, OMD, PALLD, PDE1A, PDLIM3, PDZRN4, PGM5, PGR, PLN, PODN, POPDC2, PPP1R12B, PRELP, PRICKLE2, PTGER3, RASL12, RCAN2, RECQL4, SCN7A, SCRG1, SGCA, SGCD, SKA3, SORBS1, SPARCL1, SSPN, SYNE1, SYNM, SYNPO2, TAGLN, TGFB1I1, TMEM47, TNFSF12, TNS1, TROAP, UBE2C, ZBTB4, ZCCHC24, ZFPM2

Column: pcbi.1009044.s017.xlsx-Table_S7-Unnamed_45
Genes (93): ABCA6, ACVR1, ANTXR2, AXL, C4A, CAVIN1, CAVIN2, CCDC69, COLEC12, COPZ2, COX7A1, CPQ, CYSLTR1, DAZAP1, DDR2, DDX55, DHX34, DKC1, DNAJB5, DNAJC2, DUSP3, EHD2, EXOSC2, EXOSC8, FBXL5, FERMT2, FGL2, FILIP1, FLNA, GALNT15, GAS7, GGTA1, GSN, HCFC2, HNRNPA2B1, HSPD1, ILF3, ITPR1, KCND3, KIAA0513, KLF9, LAYN, LIG1, LIMS2, LTBP2, MAP3K3, MAP6, METTL24, MMRN2, MYOF, MZT1, NKAPL, NOP58, NPTN, PAICS, PARVA, PBXIP1, PDE2A, PJA2, PMP22, PRKG1, PTBP1, PUS1, RBMS3, RBMX, RFC3, RHOJ, RNF11, RPIA, SLC24A3, SLC8A1, SLC9A9, SNRPA, SNRPD1, SOD3, SRSF1, SYNPO, SYT11, TARDBP, TFAP4, TIMP3, TMEM127, TSHZ3, TXNDC15, VCL, WBP1L, WDR5, ZBTB47, ZEB2, ZFYVE1, ZMYND19, ZNF25, ZNF385D

Column: pcbi.1009044.s017.xlsx-Table_S7-Unnamed_54
Genes (98): ABCA6, ADGRD1, ARHGAP20, ARHGAP31, ARHGEF25, AXL, BGN, C1QTNF2, CADM3, CAVIN1, CDO1, CILP, CLMP, COL1A2, COL3A1, COLEC12, COPZ2, COX7A1, CRISPLD2, CRYAB, CXCL12, CYP1B1, CYS1, DAAM2, DDR2, EBF1, EDNRA, EFEMP1, EHD2, EMCN, EPHA3, EVC, FAP, FAT4, FBLN1, FERMT2, FLRT2, FXYD6, GAS1, GAS7, GLI3, GPIHBP1, GPRASP1, GYPC, HIC1, HTR2A, IGFBP4, IGFBP5, IGFBP7, KCNT2, KLHL4, LAYN, LDB2, LIX1L, LRCH2, LRFN5, LTBP2, MEDAG, MFRP, MN1, NDN, OLFML2B, OLFML3, PDGFRA, PDGFRB, PI16, PLA2G5, PMP22, PNMA8B, PRICKLE2, PRRX1, RBMS3, RCAN2, RECK, RFTN1, RSPO1, S1PR1, SCN4B, SFRP1, SLIT3, SPARC, SRPX, SVEP1, SYNE1, SYNPO, TCF21, THBS2, TIMP3, TMEM100, TMEM47, TNFSF12, TNS2, TNXB, TSHZ3, TWIST2, VIM, ZEB2, ZNF385D

Column: pcbi.1009044.s017.xlsx-Table_S7-Unnamed_63
Genes (99): ABCC9, ACTA2, ANGPTL1, ANK2, AOC3, ARHGEF25, AXL, BNC2, BOC, CADM3, CALD1, CASQ2, CAV1, CAVIN1, CFL2, CLIP3, CLMP, CNN1, CNRIP1, COPZ2, CPEB1, CRISPLD2, DACT3, DCN, DNAJB5, DPT, ECM2, EHD2, EMILIN1, EMP3, FBXL7, FERMT2, FHL1, FLNA, GAS1, GLT8D2, GYPC, HSPB2, HSPB6, HSPB7, IGFBP7, IRAG1, JAM2, JAM3, JPH2, KANK2, KCNMB1, KLHL4, LAYN, LIMS2, LIX1L, LMOD1, MAP3K3, MEDAG, MEF2C, MEOX2, MGP, MRGPRF, MSRB3, MYL9, MYLK, NAP1L3, NEXN, NKAPL, OGN, OLFML1, OMD, PDE2A, PDLIM3, PDZRN4, PLEKHO1, PLN, POPDC2, PRELP, PTGIS, RASL12, RECK, RFTN1, RHOJ, RSPO3, SCN2B, SCRG1, SGCA, SHISAL1, SPARCL1, SRPX, SYNPO2, TAGLN, TCEAL7, TGFB1I1, TNS1, TPM2, TSHZ3, TUBB6, VIM, WIPF1, ZCCHC24, ZEB2, ZFPM2

Column: pcbi.1009044.s017.xlsx-Table_S7-Unnamed_72
Genes (98): ABCA8, ABCA9, ACKR1, ACTG2, ADAMTSL3, ADCY5, ADGRB3, ANGPTL7, AQP1, ARHGAP20, ARHGAP31, BHMT2, BMERB1, C14orf132, CACNA1C, CACNA1H, CADM3, CCL14, CILP, CLEC14A, CPEB1, CRISPLD2, CSRP1, CYP1B1, CYS1, DAAM2, DES, DIPK2B, DIXDC1, EIF3K, EMCN, FAM107A, FAT4, FAXDC2, FBXL22, FCER1A, FHL5, FXYD6, GALNT17, GNAO1, GPM6A, GPRASP1, GREM2, HPGDS, HSPB2, HSPB8, IGFBP7, IL1R1, JPH2, KCNB1, KCNMA1, KCNMB1, LDB2, LDB3, LRCH2, LRRK2, MAMDC2, MAN1C1, MEF2C, MITF, MMRN1, MS4A2, MYOC, MYOCD, NIBAN1, NXPH3, PABPC5, PDE5A, PDE7B, PEG3, PKD2, PLA2G5, POPDC2, PPP1R12B, PRICKLE2, PYGM, RCAN2, RSPO1, S1PR1, SCN4B, SELP, SGCA, SHISAL1, SLIT3, SNED1, SORBS1, SYNE1, SYNM, TEK, TGFB1I1, TMEM100, TMEM273, TMEM47, TNFSF12, TNXB, TSPAN2, ZBTB16, ZDHHC15

Column: pcbi.1009044.s017.xlsx-Table_S7-Unnamed_81
Genes (99): AUNIP, AURKA, AURKB, BIRC5, BLM, BORA, BUB1, BUB1B, CCDC150, CCNA2, CCNB1, CCNB2, CCNF, CDC20, CDC25C, CDC45, CDCA2, CDCA3, CDCA5, CDCA8, CDK1, CDT1, CENPA, CENPF, CENPH, CHEK2, CHTF18, CKS2, DBF4, DNA2, DSCC1, E2F1, EME1, ERCC6L, ESPL1, EXO1, EZH2, FANCA, FANCD2, FANCI, FOXM1, GINS1, GTSE1, HJURP, HROB, KIF11, KIF15, KIF18A, KIF18B, KIF2C, KIF4A, KIFC1, KNSTRN, MAD2L1, MCM10, MCM7, MTFR2, MYBL2, NASP, NCAPG, NCAPH, NDC80, NEK2, NUF2, NUSAP1, OIP5, ORC1, ORC6, PARPBP, PIF1, PLK1, PLK4, POLQ, RAD51, RAD51AP1, RAD54L, RANBP1, RFC4, RUMY2, RUMY4, SGO1, SKA1, SPAG5, SPC25, SRRT, SRSF2, STMN1, TACC3, TEDC2, TICRR, TIMCC, TNS2, TONSL, TPX2, TRAIP, TRIP13, TTK, UBE2T, ZWINT

Column: pcbi.1009044.s017.xlsx-Table_S7-Unnamed_90
Genes (99): ALYREF, ANLN, ARHGAP11B, ATAD3A, ATAD5, BEND3, BRCA1, C4orf46, C5orf34, CALCOCO1, CCDC138, CCDC18, CCNE1, CCNE2, CCT5, CDCA4, CDCA7, CDK2, CENPI, CENPL, CHAF1B, CHEK1, CKAP2, CKAP2L, CKS1B, CLSPN, CPSF3, CRY2, CSE1L, DBF4B, DDX39A, DNAJC9, DONSON, DTYMK, E2F8, ECT2, ESCO2, GEN1, GMNN, HMGA1, HMGB3, HNRNPL, IGIP, ILF2, INCENP, KIF20B, KIF4B, KLHDC1, KNTC1, LMOD1, LYAR, MCM3, MCM4, MRTO4, MSH2, MTBP, NOC2L, NSD2, NUP85, PA2G4, PCNA, POLR2D, POP1, PPAT, PPM1G, PSMC3IP, RAI2, RAN, RBM28, RCC1, RCC2, RFC5, RMI2, RRM2, SASS6, SH3BGRL, SHCBP1, SKP2, SPC24, SPDL1, SSRP1, SUV39H1, SUV39H2, TAF5, TBC1D31, TCF19, TIPIN, TMEM201, TMPO, TOMM40, TOR1AIP1, TUBA1B, TUBB, TXNIP, UCK2, WDHD1, XRCC3, ZGRF1, ZNF695

Column: pcbi.1009044.s017.xlsx-Table_S7-Unnamed_99
Genes (96): ADAT2, AHCY, AR, ARHGEF6, ASPA, ATAD3B, BRIX1, C1QTNF2, CALHM2, CBX3, CCN5, CCPG1, CD59, CDK5RAP1, CLIP4, CPA3, CPAP, CRYAB, CTSG, CX3CR1, CYLD, DDX11, DPH7, DPYD, EFEMP1, EPAS1, ESR1, EVC, F13A1, F8, FAM114A1, FASTKD4, FBXO32, FGF1, FMO2, FRY, GCNT4, GIMAP6, GIMAP8, GINM1, GNL3, GTPBP3, HNRNPD, IDS, KAT2A, KAT2B, KCNK3, LEPROT, LRRC4C, MAP1B, MFSD2B, MID2, MIX23, MRAS, MRGBP, MSH5, MXRA7, NELFCD, NEXMIF, NFIC, NHSL2, NME1, NOP2, NOP56, NR3C1, NUDT15, PABPC1L, PCDH7, PCDHGB7, PDGFRB, PLPP1, PLSCR4, PPAN, PRRX1, PTGS1, RPL36A, SERINC1, SMPD4, SNRPE, SNRPF, SNX18, SNX29, SPARC, SPRYD3, STOM, STX12, TFDP1, TGFBR2, TIPE3, TLL1, TMEM140, TRMT1, TSC22D3, VSIR, WSCD2, ZNF692

Column: pcbi.1009044.s017.xlsx-Table_S7-Unnamed_108
Genes (99): ABCA8, ABI3BP, ACKR1, ADAMTS10, ADAMTS8, ADCY5, ADGRB3, ADH1B, ANGPTL7, ATP1B2, BHMT2, BNC2, C14orf132, CACNA1C, CACNA1H, CCDC69, CCL21, CLDN5, CLEC14A, CLEC3B, COL14A1, CYBRD1, CYYR1, DCN, DHH, DIPK2B, DIXDC1, DNAJB5, DPT, ECM2, FAM107A, FAM180A, FBLN5, FBXL22, FBXL7, FILIP1, FOXF1, GALNT17, GLT8D2, GNAO1, GNG11, GREM2, GSTM5, IGF1, ITGA7, KCNA5, KLHL38, LAMA2, LMO3, LRRN4CL, MAP6, MEOX2, METTL24, MMRN1, MMRN2, MYCT1, NAP1L3, NCAM1, NECAB1, NKAPL, NTRK3, OLFML1, OMD, PALLD, PDE1A, PDE2A, PDE5A, PDZD4, PEG3, PHYHIP, PKNOX2, PLAC9, PLCL1, PLP1, PRICKLE1, PRKG1, PTGER3, RERGL, RGMA, RSPO2, RUNX1T1, SELP, SFRP4, SGCD, SHISAL1, SLC24A3, SLIT2, SOD3, SORCS1, SSPN, STON1, STUM, SYT11, TEK, TLL1, TMEM35A, VIPR2, WSCD2, ZFPM2

Column: pcbi.1009044.s017.xlsx-Table_S7-Unnamed_117
Genes (100): ADH1B, AKAP6, ANK2, ARHGAP11A, ARHGEF39, ASF1B, ASPM, CBX7, CDC6, CDC7, CDKN3, CENPE, CENPK, CENPM, CENPO, CEP55, CHAF1A, COL14A1, CSDC2, CYYR1, DDIAS, DEPDC1, DEPDC1B, DLG2, DLGAP5, DPT, DTL, E2F2, FAM13C, FAM180A, FANCB, FAXDC2, FBLN5, FEN1, FIRRM, FXYD1, GINS2, GINS4, GLT8D2, GSTM5, H2AX, H2AZ1, HASPIN, HELLS, HMGB2, HMMR, HSPB6, INMT, IQGAP3, JAM3, KIF14, KIF20A, KIF22, KIF23, KPNA2, LMNB1, LMNB2, LRRN4CL, MCM2, MEF2C, MELK, MIS18A, MKI67, MND1, NAP1L3, NEIL3, OLFML1, PBK, PCLAF, PIMREG, PKMYT1, PLCL1, POC1A, POLD1, POLE, PRC1, PSRC1, PTTG1, RACGAP1, RAD54B, RFC2, RNASEH2A, RNF180, RRM2, RUMY1, RUNX1T1, SCN2B, SFPQ, SFRP4, SNRPA1, STON1, TCEAL7, TIMELESS, TOP2A, TYMS, UBE2S, UHRF1, WDR62, XRCC2, ZWILCH

Column: pcbi.1009044.s017.xlsx-Table_S7-Unnamed_126
Genes (98): ACTG2, ADAM33, ADAMTS10, AGTR1, AKAP12, AKT3, ARHGAP20, ARHGAP31, ATP1A2, CCDC69, CHRDL1, CILP, CLIC4, COL14A1, COLEC12, COX7A1, CSDC2, CSRP1, CXCL12, CYBRD1, CYP1B1, DCLK1, DDR2, DES, DIXDC1, EBF1, EFEMP1, EPCAM, FAP, FBLN5, FEZ1, FGF7, FILIP1, FLNC, FLRT2, FXYD6, GAS7, GGTA1, GLI3, GLIPR2, GNAO1, GNG11, GNG2, GPM6A, HAND2, HIC1, HSPB8, KCNMA1, LDB3, LLGL2, LRCH2, MAMDC2, MAP1B, MFAP4, MN1, MRAS, MYH11, NDN, NECAB1, NR3C1, OLFML2B, OLFML3, PABPC5, PALLD, PDE1A, PDE1B, PDGFRB, PLA2G5, PMP22, PODN, POPDC1, PRRX1, PTGER3, PYGM, QKI, RBMS3, RBPMS2, ROR2, RUNX1T1, SCN7A, SERPINF1, SGCD, SLC9A9, SSPN, STARD8, STOM, STON1, SUSD5, SYNE1, SYNM, SYNPO, SYT11, TIMP3, TLL1, TNFSF12, TSPAN4, TWIST2, ZNF385D

Column: pcbi.1009044.s017.xlsx-Table_S7-Unnamed_135
Genes (96): ABCA6, ADAMTSL1, ADCY2, ADGRD1, AGTR1, AKAP6, AMOTL1, APOD, ARHGEF25, ARMCX1, AXL, BCHE, BGN, C1QTNF2, CAVIN1, CLDN11, CNTN1, COLEC12, COX7A1, CRYAB, DCLK1, DDR2, DLG2, DTNA, DUSP26, DZIP1, EBF1, EDNRA, EHD2, EPHA3, FERMT2, FGF10, FLRT2, GAS1, GASK1A, GFRA1, GLI3, GPIHBP1, GRIK5, HIC1, HTR2A, IGFBP5, INSYN1, KCNK3, KCNT2, KLHL4, LAYN, LRFN5, LRRC4C, LSAMP, MAP1B, MAPK10, MEIS1, MFRP, MN1, MPDZ, MYOM1, NDN, NEXMIF, NGFR, NRXN1, OLFML3, PALM, PARVA, PCDH10, PCDHB4, PDZRN3, PHLDB1, PI16, PLIN4, PMP22, PNMA8B, PRKD1, PSD, PTN, RBMS3, RECK, RNF150, RTL5, SETBP1, SFRP1, SLC22A17, SLITRK3, SOX10, SPEG, SRPX, SYNPO, TCF21, TIMP3, TMEM59L, TSHZ3, TWIST2, ZBTB47, ZNF25, ZNF385D, ZNF423

Column: pcbi.1009044.s017.xlsx-Table_S7-Unnamed_144
Genes (97): ADCY2, ADCYAP1, ADGRD1, AGTR1, AHNAK2, AKAP12, AKT3, ANKRD35, ARHGEF25, ARMCX1, ASB5, CAV1, CDO1, CFL2, CLMP, CMA1, CXCL12, DCLK1, DHH, EBF1, EDNRA, EPHA3, FGF10, FLNC, FLRT2, FOXF1, GAPT, GAS1, GFRA1, GIMAP1, GIMAP7, GLI3, GPIHBP1, GRIK5, GYPC, HIC1, HTR2A, HTR2B, ILK, ITGA7, KLHL38, KLHL4, LAMP5, LDLRAD4, LIX1L, LMO3, LURAP1, MEDAG, MEF2D, MFAP5, MN1, MYCT1, MYOM1, NCAM2, NDN, NECAB1, NTRK3, OLFML3, P2RY12, P2RY14, PALMD, PDE1B, PDZRN3, PHLDB1, PHYHIP, PKNOX2, PLP1, PRKCB, PRKD1, PRUNE2, PSD, RBPMS2, RECK, RFTN1, RGMA, RGS9, RNF150, ROR2, SAMD4A, SGIP1, SHE, SLITRK3, SLMAP, SORCS1, SRPX, STARD8, STUM, SULF1, SYPL2, TCEAL2, TCF21, TPM2, TPSAB1, TPSB2, VIM, VIPR2, ZNF835

Column: pcbi.1009044.s017.xlsx-Table_S7-Unnamed_153
Genes (97): ABCA9, ACSS3, ADAMTSL1, ADAMTSL3, ADCY2, AGTR1, AKT3, AMOTL1, ANGPT1, AOX1, APOD, AQP1, BCHE, BMERB1, CALHM2, CCN5, CFL2, CH25H, CHRD, CLDN11, CNTN1, COL5A1, COMP, CPEB1, CPXM1, DCLK1, DCLK2, DLG2, DZIP1, EVC2, F13A1, FAM13C, FEZ1, FGF10, FGF2, FMO2, GALNT15, GASK1A, GDF6, GPX8, HEYL, IL1R1, INSYN1, ITGA11, KIAA1614, LAMP5, LMCD1, LOXL1, LRRC4C, LSAMP, MAP3K3, MDFIC, MEIS1, MFAP5, MITF, MMP23B, MPDZ, MRAS, MYOZ3, NCAM2, NGFR, NPR1, NPR3, NUDT10, P4HA3, PABPC5, PALM, PCDH9, PDE1B, PDZRN3, PHLDB1, PKD2, PLSCR4, PRKD1, PSD, PTGFR, PTH1R, PURG, RARRES2, RGL1, RNF150, RNF180, ROR2, RTL5, SLC9A9, SLITRK3, SNED1, SPOCK1, ST8SIA1, SULF1, THY1, TIPE3, VCAN, ZBTB47, ZDHHC15, ZNF25, ZNF423

Column: pcbi.1009044.s017.xlsx-Table_S7-Unnamed_162
Genes (98): AKAP13, ARL6IP5, BCCIP, BGN, BYSL, CACYBP, CCDC77, CCT2, CCT3, CCT4, CCT6A, CCT7, CD34, CLEC3B, CLU, CMSS1, CPSF6, CSTF3, DCAF13, E2F3, EBPL, EEF1E1, EFCAB14, EWSR1, FBL, FMOD, FUS, GAR1, GBP2, GTF2F2, GTPBP4, HDAC2, HNRNPA1, HNRNPA1L2, HNRNPA3, HNRNPC, HNRNPM, HSPE1, IGFBP4, IPO5, ITGA11, ITIH5, KLF2, LOXL1, LRP10, LRPPRC, LSM5, LTC4S, MFRP, NAT10, NIFK, NLE1, NOL10, NOL11, NUCLEOLIN, NUP107, NUP37, OBI1, PINK1, PIP5K1C, PNPT1, POLR1C, PPM1M, PTCD3, PUS7, RAE1, RBM14, RIOK1, RRAS, RRS1, RUVBL1, SAAL1, SCN1B, SCUBE2, SELENOM, SET, SLC25A15, SMPD1, SNRPB, SNRPC, SNRPG, SRPK1, SRSF10, SSB, ST6GALNAC6, TCEAL3, TCERG1, TCP1, TERT, TEX30, TGDS, TIMM8A, TLR5, UQCC2, WDR12, WDR43, XPO1, XPO5

Column: pcbi.1009044.s017.xlsx-Table_S7-Unnamed_171
Genes (96): ABCC9, ABI3BP, ACTA2, ADAM33, ANGPTL1, AOC3, ASB5, ATP1A2, BNC2, BOC, C1QTNF7, C4A, C7, CALD1, CASQ2, CAVIN2, CHRDL1, CLIP3, CNN1, CNRIP1, CPED1, CSDC2, CYBRD1, DACT3, DCN, DNAJB5, ECM2, ECRG4, EMILIN1, FBXL7, FGF7, FHL1, FILIP1, FLNA, FLNC, HAND2, HSPB6, HSPB7, IRAG1, JAM2, JAM3, KANK2, KLHL38, LIMS2, LMO3, LMOD1, MAP6, METTL24, MFAP4, MGP, MRGPRF, MSRB3, MYH11, MYL9, MYLK, NECAB1, NEGR1, NEXN, OGN, OMD, PALLD, PDE1A, PDLIM3, PDZRN4, PGM5, PGR, PHYHIP, PLN, PODN, PRELP, PRKG1, PTGER3, PTGIS, RASL12, RHOJ, RSPO3, SCN2B, SCN7A, SCRG1, SGCD, SLC24A3, SLC8A1, SORCS1, SPARCL1, SSPN, STON1, STUM, SYNPO2, TAGLN, TCEAL2, TMEM35A, TNS1, TPM2, VIPR2, ZCCHC24, ZFPM2

Column: pcbi.1009044.s017.xlsx-Table_S7-Unnamed_180
Genes (99): ABCA8, ACKR1, ADH1B, ARHGEF6, ASPA, ATP1B2, BHMT2, C1QTNF2, C1QTNF7, C7, CAVIN2, CCL14, CCM2L, CD300LG, CD34, CLDN5, CLEC14A, CLEC1A, CLEC3B, CLIC2, CPED1, CYSLTR1, CYYR1, DAAM2, DHH, DIPK2B, ECRG4, ECSCR, EMCN, EPHA3, FABP4, FAM107A, FAM110D, FAM13C, FHL5, FXYD1, GFRA2, GIMAP1, GIMAP5, GIMAP6, GIMAP7, GIMAP8, GIPC3, GPIHBP1, GSTM5, GYPE, IGF1, INMT, ITM2A, KANK3, KCNA5, KLF9, LDB2, LGI4, LRRC70, LYVE1, MEOX1, MMRN1, MMRN2, MYCT1, MYOCD, NEGR1, NGFR, NPR1, NTRK3, P2RY14, PALMD, PDZD4, PGM5, PGR, PI16, PKNOX2, PLAC9, PPP1R12B, PPP1R16B, RAMP2, RAMP3, RASGRP2, RCAN2, RCSD1, RERGL, RSPO1, S1PR1, SCN4B, SELP, SEMA3G, SHE, SLIT3, SOX17, SVEP1, SYNE3, TAL1, TAMALIN, TEK, TMEM100, TNS2, TNXB, USHBP1, ZBTB16

Column: pcbi.1009044.s017.xlsx-Table_S7-Unnamed_189
Genes (94): ACVR1, ADAMTS10, ANTXR2, AOX1, ARHGEF6, ASPA, C4A, CASP12, CCDC69, CCN5, CCPG1, CDH11, CLIC2, CNTN4, CPA3, CREBRF, CTSG, CYLD, CYSLTR1, DAZAP1, DKC1, DLC1, DNAAF9, DPYD, DUSP3, EFEMP1, ESR1, EVC, F13A1, F8, FBXL5, FBXO32, FGF1, FGF2, FGL2, FMO2, FNBP1, GALNT15, GAS7, GGTA1, GIMAP6, GIMAP8, GPR183, GPRASP1, GSN, HACD4, HCFC2, HGH1, HSPD1, IDS, ITPR1, KCND3, KLF9, LTBP2, MAP3K12, MAP3K3, MMRN2, MRAS, MYOF, NHSL2, NKAPL, NR3C1, PABPC5, PAICS, PBXIP1, PCDH7, PCDHGB7, PDE2A, PDGFRB, PJA2, PLSCR4, PRRX1, PTBP1, PUS1, RBPMS, RHOJ, SERINC1, SHMT2, SIGLEC6, SLC8A1, SLC9A9, SNRK, SNRPA, STOM, SYT11, TACR1, TGFBR2, TIPE3, TSC22D3, TXNDC15, VCL, WBP1L, ZEB2, ZNF25

Column: pcbi.1009044.s017.xlsx-Table_S7-Unnamed_198
Genes (97): ADD1, ARHGAP24, ATP10D, BUD23, C1orf159, C3orf18, CACNA2D1, CCN4, CDC42EP3, CLIC4, CPEB4, CPSF4, CREBRF, CYP2U1, CYP7B1, DDX56, DIP2C, DLC1, EDIL3, EID1, EIF3B, EIF4E3, EML1, F2R, FAM114A2, FANCL, FBXL6, FOXN3, FZD4, GGCT, GHR, GIT2, GRIN2A, HAUS5, IL6ST, ITGA8, JAK1, JCAD, KMT5C, LSM4, LSM7, LYVE1, MAZ, MCC, MEF2A, MINDY2, MXD3, MXRA5, NBEA, NUDT1, PABPN1, PALM2AKAP2, PAM16, PCDHGA9, PDGFD, PEAK1, PHLDB2, PIDD1, PLPP3, POLD2, POLR2H, POP7, POPDC1, PPIH, PPP1R3C, PREX2, PSMG3, RAB8B, RAD9A, RANBP3L, RASSF8, ROR1, RRP1, SETBP1, SLC16A2, SLC16A7, SLC19A1, SLC25A39, SNRK, SNRNP70, SNX29, STAT3, TACC1, THOP1, TMTC1, TOP1MT, TRAK2, TRANK1, TSEN54, TSHZ2, UCKL1, UNC5C, UQCC2, UQCC6, WDR7, WWTR1, YDJC

Column: pcbi.1009044.s017.xlsx-Table_S7-Unnamed_207
Genes (100): ARHGAP11A, AUNIP, AURKA, AURKB, BIRC5, BLM, BUB1, BUB1B, CCNA2, CCNB1, CCNB2, CCNF, CDC20, CDC25A, CDC25C, CDC45, CDC6, CDCA2, CDCA3, CDCA5, CDCA8, CDK1, CDT1, CENPA, CENPE, CENPM, CENPO, DLGAP5, E2F2, EME1, ERCC6L, ESPL1, EXO1, FANCA, FANCB, FANCI, FEN1, FOXM1, GINS1, GTSE1, HASPIN, HJURP, HROB, KIF11, KIF18A, KIF18B, KIF23, KIF2C, KIF4A, KIFC1, KNSTRN, KPNA2, LMOD1, MAD2L1, MCM10, MTFR2, MYBL2, NCAPG, NCAPH, NUF2, NUSAP1, OIP5, ORC1, ORC6, PARPBP, PBK, PCLAF, PIF1, PKMYT1, PLK1, PLK4, POLQ, PRC1, PSRC1, RACGAP1, RAD51, RAD54L, RECQL4, RRM2, RUMY2, RUMY4, SGO1, SKA1, SKA3, SPAG5, SPC25, TACC3, TEDC2, TICRR, TIMELESS, TK1, TOP2A, TPX2, TRIP13, TROAP, TTK, UBE2C, UBE2T, WDR62, ZWINT

Column: pcbi.1009044.s017.xlsx-Table_S7-Unnamed_216
Genes (96): ABCA8, ABCA9, ACKR1, ADAM33, ADAMTS8, ADAMTSL3, ADCY5, ADGRB3, ANGPTL7, AQP1, ARHGAP31, BHMT2, C14orf132, CACNA1C, CACNA1H, CADM3, CCL14, CHRD, CHRDL1, CILP, CLEC14A, COL3A1, CPEB1, CYP1B1, CYS1, DAAM2, DIPK2B, EMCN, EMILIN1, FAM107A, FAT4, FBXL22, FBXL7, FCER1A, FHL5, FXYD6, GALNT17, GNAO1, GNG11, GPM6A, GREM2, HAND2, HPGDS, HSPB2, IGF1, IGIP, KCNB1, LAMA2, LDB2, LRCH2, LRRK2, MAN1C1, MEOX2, MMRN1, MRTO4, MS4A2, MYOC, NXPH3, PDE5A, PDE7B, PEG3, PKD2, PLA2G5, PLAC9, PRICKLE1, PTGIS, PYGM, RAI2, RSPO1, RSPO2, RSPO3, S1PR1, SCN4B, SELP, SERPINF1, SH3BGRL, SHISAL1, SLIT2, SLIT3, SNED1, SPOCK1, SUV39H2, SVEP1, TACR2, TEK, TMEM100, TMEM201, TMEM273, TMEM35A, TNXB, TOMM40, TOR1AIP1, TSPAN2, TXNIP, ZBTB16, ZDHHC15
